Paper: PMC5549840
Gene lists read by software from the paper's tables and supplementary files (Rummagene). Names were converted to human gene symbols, whatever the organism studied; row order is not kept.

Column: npp201791x4.xlsx-Sheet1-Unnamed_1
Genes (1887): IPO9, GABBR2, ZFP1, CHCT1, CLPTM1L, ANKRD33B, ACTR2, CHCHD6, EXOC6, C14orf132, GFOD2, ZNF564, SATB1, GPR12, NISCH, KSR2, ST3GAL6, RPIA, RAB40C, BCL11A, YTHDF2, BASP1, TUB, DCC, ENC1, PRDM15, STX6, CELSR3, CXCL13, ATP2A2, SNCA, PRICKLE4, ITPR1, MRPL35, MAN1A1, RUNDC3A, C2CD5, RBBP5, CCNG2, ANKRD34A, IL12RB2, CLOCK, SPRYD3, NRN1, NRIP1, IQSEC2, NDOR1, PPP1R37, DMAC1, FURIN, RALGPS2, ABR, TRIO, EDEM1, KBTBD6, GRIA3, ID3, GNAQ, PSMD8, GCNT1, ZNF91, TTC7B, USP46, TMEM250, VIP, ANKS1B, PLCL2, NCOA2, KCNT2, SYNGAP1, RIMKLA, MTARC1, ADCY1, SCAI, PHYHD1, CA1, BRINP2, WASL, ABI3, EEF2, ATP9B, STXBP1, SPINDOC, DRAP1, POLR2E, MRPS22, RASGRF1, MZF1, TXNDC17, ST6GALNAC6, ACVR1B, TENM2, HSPH1, FANCI, VPS26B, SYT16, RAB3A, LY6H, QTGAL, RALYL, PRRC2B, WIPI2, SAP18, GYPB, MZT1, ZMAT2, ADGRB3, TIPE1, JOSD1, EPHA5, MECR, KCTD16, TRIM6, NCAM2, UBB, TMEM268, CLEC2L, DAGLA, CTIF, SSTR2, PPP2R5E, APBA2, ZNF718, CLCN5, NSD2, HMGN4, EIF4E2, NAPG, PPP3CA, CCDC6, EFR3A, GABRA2, ARHGAP26, RBFOX2, C4orf50, HDGFL3, LRRC4, RAB26, CAMK2B, ZNF461, MORN4, DHX30, SPRED1, ZBED8L, GNA11, SYTL5, BEX4, ATP5IF1, SULF2, GPR21, CHGA, PDS5B, NEDD4L, CAMKK1, SLC24A4, HMCES, OTOGL, CYP4A11, NUDT16L1, SLC35F1, FGF13, PPP1R9A, MATK, YJEFN3, OCIAD2, OTUD3, SORL1, MAST4, SYT5, TRO, SCAF1, USP5, KCNQ2, PTPRN2, ARMC6, MAP3K13, STIM2, ARHGEF9, TENT4B, THOC7, GPM6A, DOCK4, BSPH1, AP1AR, GRK3, XTBD1, NCKAP1, OR9G1, RB1CC1, MOAP1, EPB41L1, MCF2L2, RSPO3, CACNA1I, ZFYVE9, SLC66A2, CAMK1, GABRA3, NPPC, RBFOX1, SPARCL1, CDH12, CASKIN1, SLC36A1, CDK5R2, GNG3, MRFAP1L1, GFRA2, TMEM14A, YY1, ELN, GPBP1, CCBE1, ERCC2, GALNT17, B3GNT4, FNDC4, ZMYND19, GDA, TACC2, PPCS, ZNF667, NAP1L2, PHYHIP, CHN1, ERLIN1, MAPKAP1, TRPC5, SEPTIN3, GTF3A, SUMO2, CNIH3, B4GALT6, RASSF1, SPTBN2, MAN1A2, PLXNA2, RMP24, CACNB3, SLC10A4, TBCC, NCS1, DCLK1, SLC1A1, ALS2, PNMA1, ZNF419, MIF4GD, SETBP1, SRRM4, PUS7, PRRG3, FHL2, ROBO1, PDE4A, PKIA, ATP2B2, LYSMD2, SLC7A1, LANCL2, CHD5, SMIM10L2B, CCNA1, SMPD3, SCIMP, ANKRD50, TLE1, TOMM70, FBXO33, TCF20, BSDC1, PRSS21, TSLIG3A, CFAP36, NAPSA, JAKMIP1, PRKAR1B, RGS7, SNX11, CACNG3, ABCF3, HRK, KLHDC10, IGFL4, NDUFC1, KCNAB2, GLS2, CAMSAP2, FAM89B, GABRB1, CDK14, ZNF197, GRIN1, STAC2, MYCBP2, BICD2, CCDC124, TMOD2, MAST3, PTPA, BICDL1, ECPAS, TMEM181, TCF4, PLEKHA3, CYRIA, DAB2IP, UNC13A, LHFPL4, PDE4D, SPATS2, ADISSP, SMYD5, PITHD1, RYR2, CELF3, WDR12, EPHB1, RND3, ST6GALNAC5, HUNK, CERT1, BBLN, YDJC, RTN3, PCLO, TMEM229B, CDC42SE2, UQCRH, BRI3BP, AP1M1, RIMS4, RTN1, MYH10, AJM1, TAF6, TTC3, SERP2, ATXN7L3, MAPK8IP1, ZNF804A, SGSM3, TENT4A, TTC5, FBXO45, CAMSAP1, DNAJA2, RBBP8, HABP4, WSB2, NT5C3B, PGBD1, SYNE3, CUL2, CAMKK2, DLEU7, CNBD1, ATP2B3, ZBTB22, KIF3C, NPTX1, ZNF142, ZBTB48, SPIN3, PRPF19, HPCAL4, CCNQ, FABP3, NUDCD1, PLK3, UBXN6, RGS7BP, ABHD13, ERICH1, NAP1L5, EXOC8, KIAA1217, KLHL36, TRERF1, TUBA4A, NDUFAF4, NDUFA8, ACTL6B, PTPN1, GPR155, PLCB1, TFIP11, ANO5, NTRK3, TSPAN5, HMGCLL1, UBXN2B, SRPK1, MAGEE1, SLC6A7, VGF, HDAC4, C19orf12, GRB2, FAM8A1, VPS18, CEACAM21, CNRIP1, KRTAP11-1, SYN1, DBNL, RNF121, PEBP1, KCNQ5, CHTF8, SGSM1, MROH7, ZNF563, SLC45A1, NWD2, KHDRBS2, EARS2, FAM174B, DSTN, ITGA9, APBB1, MMP24, OR6C4, KCNJ4, TSSK2, ARPC5, GTF3C4, INKA2, EIPR1, SCAMP5, TBX3, MYLIP, RNF10, PURB, DNAJC28, TBC1D30, WSCD2, MUC16, AK5, RAB24, USP22, NPTXR, CORO2B, RTL6, ICAM5, RUNX1T1, ZNF547, ASB1, SUSD1, CENPS, MATR3, BCL7B, NECAB1, SYNE1, ZNF304, BZW2, ARL14EP, EIF4E3, RNF112, GMDS, ZDHHC23, GABRB2, SCN8A, TAOK1, ST3GAL2, SPRED2, CYTH3, GSK3A, DENR, DPF1, ZNF518B, RPL22, SMYD3, RNF128, PACSIN1, ELAVL3, RPS10, C1orf52, CIAO1, RIPOR2, SPINT2, GTF2F1, PKD2L1, URGCP, MAGEF1, IRS1, GPRASP1, EOLA1, FDX2, PACRGL, UBE2K, RIMBP2, BTBD6, GYPE, OR5B17, ABHD8, SLC38A8, CALCB, ENTPD6, ARHGAP44, PLPPR5, EMC9, CLEC4G, BZW1, SNAP25, HNRNPA1, SUPT5H, DYNLT3, PRRT1, FAM20A, KLHL11, VTI1A, HOOK1, USP7, CRYM, BEND5, CLIP1, DEAF1, MAP2K1, MAPK8IP3, TIMM8A, BRSK2, PLXNA1, KCNAB1, PPARGC1B, CEP15, ARFRP1, DDX1, CYP46A1, FXR2, RAI1, CMIP, BLTP3B, ZNF483, LRFN5, CDH23, GABRQ, ADAP1, ENTPD2, RAPGEF2, ZDHHC4, LCLAT1, SDF2, VPS53, OR8B12, BATF3, CBX6, ANKRD30A, TMEM9, SSX2IP, RUSC2, VSTM2L, PKNOX1, NBEA, OR4N4, GTF2H5, CCT3, FARP1, NCALD, RBSN, LYNX1, PGAM5, ZKSCAN2, PRKCI, EPHA7, CREB3L1, GFM2, RIMS1, TUBB2A, MMP17, FEZF2, CALM3, KIAA1549L, LRTOMT, AKAP3, THRB, SPRY2, TYRO3, TRIM67, HENMT1, KCNB2, LRRC8B, PPP2R1A, DIRAS2, CDYL2, MTMR12, BRMS1L, SPACA6, FOXO3, RSAD2, ZNF416, IDS, SLC27A4, DOK4, PPP3R1, RAB6B, TAF9, CCDC62, DLGAP4, SPRY4, OR1F1, TP53BP1, NIPSNAP1, C1orf21, MAGEH1, PLAA, AP3B2, ARID3B, RANBP6, TSPYL2, FBXO34, KCTD1, NOL4, SHC3, GOLGA7B, KCTD13, PKP2, GIT1, RAB2A, IL36R, VXN, PLEKHG2, COA6, RUNDC3B, TOR1A, EFNB3, PLEKHA6, SPRING1, CHERP, SVOP, GTPBP4, DISP2, GRK2, SNRNP27, NOS1AP, ATP1A3, PTEN, TCEAL1, STX1A, HK1, SLC45A4, DRP2, KATNB1, TAFA1, LYRM2, CELF5, AKT3, SENP5, COX4I1, R3HDM1, SRSF12, ISLR2, CGREF1, KIF3A, MARCHF9, B4GALNT1, CDC37, CADM3, ERP27, GALNT2, POC1A, CACNA2D1, ELMOD1, TSPAN13, PRRT3, CDC42BPB, CCDC47, GID8, TXNL1, TESC, STX1B, KCNN1, UBASH3B, PDE1A, UQCR10, TRIM3, MON1A, PKDCC, MRM3, SGIP1, CD72, TMEM161B, WIF1, TIGAR, NPM3, CHL1, RIPPLY2, ANO3, NELL2, FBXL20, AP2A2, LRPAP1, PLSCR3, MAN1B1, ATP23, PRKCB, SNAP91, GNG4, CARM1, APOO, UNC93B1, UNC119, LRRC47, FBXL18, TTC9B, ATP5PF, CNKSR2, UNC80, WDR46, ABI1, IFITM3, ZNF594, TDRD5, WDR82, CAMK1G, GLT1D1, MTMR3, LMO3, TENM1, RGL1, PJA1, BCL7A, ZNF766, MTUS2, AMER3, ABL2, SLCO4A1, MAP2K4, LRRC2, ARF3, MYLK, IGSF21, RAP1GAP, GGA3, MAL2, CAND1, AGMAT, RITA1, MAEA, LETM1, GRM5, CNR1, YTHDC2, OLFM3, FAM20B, SLC1A2, PEX14, KIF5C, PLK2, MRPL18, STOML1, WDR4, ZNF786, GET3, CAMK1D, RNF145, FAM149A, GPR26, S100A11, DCTN5, KCNB1, LCNL1, STIP1, MLEC, PCDHA1, GRIA1, MICAL2, PTPRN, ZBTB18, C15orf61, ALDH5A1, MCTP1, LRRFIP1, PIGY, HIF1AN, LXN, LARP1, ATP5MC3, CCDC150, LRRC57, PTTG1, TTC9, KIAA0408, DLG2, ARMCX1, NMNAT2, PANK4, NME1, GRIP1, FRRS1L, ADGRB1, CDC40, CPE, EIF3B, ACE, TRAPPC6B, GPD2, SF3A1, OR5B2, SLC8A2, CRMP1, SEH1L, PRICKLE1, SPTB, KIAA0513, LMNB2, HRAS, MRPL50, POU3F1, SBNO1, MAP3K9, ADCK2, PRKAR2B, SAT2, GHITM, ME3, HSD17B13, FKBP8, PLEKHM3, ABRACL, PHACTR1, KCNN2, GATB, ZNF41, NCBP2, DTX3, FAM171B, COX7C, TRIM69, MED16, BCL11B, BTG2, MYO16, PRPF6, VHL, SMIM8, DDRGK1, TSR2, C1orf115, CCDC112, SUSD2, NUDT11, ADGRG4, OR7A5, CABP7, AGTR1, ACTR1B, PRICKLE2, HPS6, UBE2QL1, SATL1, OCRL, ESYT2, ADGRB2, ZCCHC18, TECPR1, OSER1, CAPNS1, DIO2, PUM2, NAA30, STK25, KLHL18, HMOX2, DNAJC11, PSD, GYG1, TP53, SNX32, FRY, GGPS1, ARHGEF25, RASGEF1A, KBTBD12, GRPEL1, CNST, FAM168A, RNF187, CDKN2AIP, GNPTAB, EMX1, HTR1A, FCGBP, CD163, MAPT, RAPGEF4, KIF21B, BCS1L, RAB3D, RNF11, OLFM1, NEUROD6, CEP20, CAMK2A, SCN2B, GAS7, TXNL4B, SLC17A7, KDM5B, SYT4, POR, RAPGEFL1, MTMR1, DPYSL4, DIDO1, FHOD3, GPAT4, TPD52L2, GPR63, SOCS5, SLC25A23, AP3D1, COX8C, ARK2C, TAX1BP1, LRFN1, TWF2, KRT222, TRHDE, TRIM37, RHOBTB2, AP3M2, STXBP5L, PCDH1, IGSF9B, FGD1, NAA38, MIB1, SYT1, ELAVL4, MBL2, SLC2A4, ST8SIA5, HMGCR, SCN2A, HYOU1, TMEM151B, PFDN6, DLGAP2, PRR12, LHX6, ZNF503, FBXO11, NDFIP2, CADPS, CUL7, MRPL32, UMPS, MRTFA, SYP, CSNK1G3, CCNY, MSC, CASQ2, REEP2, CACNG5, ABTB1, PIP4K2B, DLD, PPP1R12A, LARP1B, ELOVL6, GRIN2B, XAB2, LSM11, ARFGAP2, RTN2, RGS16, TADA2B, TMEM63B, GOLT1B, RTN4RL2, HS3ST4, DBT, RNF2, CRCP, DRC11L, AMZ2, AFF3, LARS2, INTS15, DDI2, LMBRD2, PRRT2, OCEL1, POMK, DAPK3, WDR3, SYNJ1, GALNT11, ATP5MJ, EEF1A2, MIER2, ATG101, ITGB1BP1, TOM1L1, ST8SIA2, GAP43, COPS8, GLRB, TTBK1, MTX1, EXTL3, SLIT1, MAPK8IP2, CFDP1, FBXW2, KPNA4, ERICH3, CLPB, ZNF777, SERGEF, TOLLIP, HSPA4L, PLEKHB2, ATRNL1, PSMB1, EIF3H, NOVA2, PPP2R2D, ZNF770, CABP1, MBOAT7, ERVV-1, CCT2, EXTL1, EEIG2, CCDC40, BEX3, SLCO4C1, ST8SIA3, ARL6IP1, EPB41L4A, PRKCA, PARM1, TMEM63C, LARGE1, PTPN9, RPP14, FAM32A, CYP4F12, IGFBPL1, NUDT9, CCDC184, SNX27, CEP170B, ZC3H15, NDUFS1, OR51B4, AK9, ARHGAP20, KAT8, NCK2, RALA, POLR2C, PSMD7, ATP5MF, DYRK2, C2orf80, TOMM40L, PMS2, RNF40, MGAT3, ATP11C, OSBPL5, MET, CNTNAP1, ZFYVE27, TERF2, OR6C70, PGM2L1, NEFM, CLIP3, GJC3, KCNK2, GPR22, PINK1, SMAP1, BTBD2, SH3BP5, TMCC1, TIPRL, TRPC4, ASB6, SIRPB1, GPRASP2, DDTL, EPHA4, NSF, RUNDC1, UBE2B, TMEM59L, GPR61, STMN2, CCT4, FAM234B, UBE2O, SLITRK2, GABRB3, SRD5A1, PLPPR4, PARP8, DOCK3, EXO5, OAZ2, ZNF623, DMTN, NDUFA1, WDR37, COA7, OBI1, PWP1, STING1, ZNF423, PNKD, PDCD11, OPCML, DOK6, RPUSD4, LMX1B, CREG2, WRNIP1, ATP1B1, HOXA7, MAST1, RAB15, HARS2, ZER1, PANK2, TFDP2, GDAP1, SORCS3, SERPINI1, MBD1, MAPKAPK5, HPCA, NNAT, KLHL2, PARVA, G3BP2, SV2A, SV2B, PRKAA2, SNN, CAMKV, ERCC3, TMEM130, NUDCD3, GRIPAP1, EFNB2, WIPF3, CD81, PANX1, GFOD1, DENND5B, KCNJ5, CTBP1, TMTC1, MMP16, PPP3CB, PDE3B, PRKCE, DFFB, NUAK1, HIGD1A, SPHKAP, TBR1, IQSEC3, SMIM10L2A, ACP1, PER1, CEND1, USP20, KCNJ6, MAP2, METTL5, SRGAP3, TLE5, UCK2, TUSC3, BSN, GTPBP8, KCTD2, HERC1, XKR6, ZNF384, MTA3, ME2, SLC8A1, DCAF11, NF2, NPM2, CES2, MEGF8, CAMTA2, HIRA, CACNA1E, PGD, DZIP1, PSMD1, CHPF2, OXCT1, POPDC3, CAMLG, TMEM106C, HOMER1, RAB27B, PCNX2, PTPRO, AFF2, MAPK14, OR9I1, SPRN, PPIL1, ENTPD4, KCNV1, PDZD4, MARK1, NAA20, LY6E, GOLGA3, DDX6, AUNIP, ZFP69B, UBE2V2, FAM78B, PNMA3, SMARCA1, IP6K1, BAZ2B, ARL6, GRAMD1B, UBE2D1, SORBS2, CHMP7, CACNA2D3, UQCR11, CPLX2, TLN2, KRTAP19-5, FBXO41, CDC37L1, ARNT2, NT5DC3, MRPL45, PPP1R9B, EPHA6, SCN3B, PNMA2, RAP1GAP2, E2F3, FAM131A, L1CAM, ATP5F1C, EDC4, SIGLEC9, ZFAND2A, ARPC5L, HPRT1, CAMSAP3, FAM50B, ARHGEF12, GREB1, EXT1, EML6, PARK7, FLRT2, PTPRA, RFK, OR51Q1, DNAJA1, LONRF2, CDK10, EID2, SOD1, VANGL1, CELF1, KLHL23, CLMP, ACTR3B, TSPYL4, CCDC149, MORC2, CA7, GOLGA4, MYO5A, SNAP47, GPS2, DNM1, PNMA8B, ATCAY, CDH8, INPP5K, GPR176, ARL15, ZNF398, URB1, HOPX, APBA1, SOBP, PCDH7, FOXK2, LRRC75A, ABCF2, SERTM1, GLT8D2, BEX2, STRN4, LUZP1, MOSMO, SNX10, TRDN, SSU72, CCSER1, NETO2, ZC3H12B, GNL1, RABIF, CRY2, ZNF821, ATP13A2, CCT7, B3GALT1, ARHGDIG, WDR26, C3orf38, WDR13, HCN1, CLTC, QTRT1, ZNF711, GMEB1, NCR3LG1, NPY5R, FBLL1, STX7, ARHGAP35, BEGAIN, ABI2, OR4K5, NPTN, KIAA0753, SEMA4F, ARFGEF2, RAB25, ID1, SUB1, AFTPH, CBX7, LRP12, RTBDN, EFNA3, ARHGEF7, KCNH3, PELI3, TMPRSS15, AP2B1, NNT, DUSP19, WASF1, IQSEC1, SLITRK4, SPATA2, HS2ST1, AAGAB, HECA, TMEM178A, TDRKH, JPH1, SGTB, ADGRE2, TMEM253, TSC22D1, MPPED1, BFSP1, SIRT5, CDC5L, PNMA8A, DYNC1H1, PAPSS1, PUM3, RNF44, CLK4, CYP4X1, KCNH1, CA11, ARRB1, TATDN2, DR1, PRKN, ARL2BP, PPP1R7, FBXO21, NRGN, ZNF581, PTGES2, OXR1, PACS1, DIAPH1, SYNGR1, MICU3, BTRC, SGSM2, AMIGO1, BTBD10, LMO4, HTR4, ASIC2, PRKCG, TRAPPC14, C16orf46, ARHGEF18, SULT4A1, WDTC1, PTPRU, NDUFA9, BAG5, FKBP4, CFL1, RAC2, ATP6V1A, RAB35, TCF25, KCTD8, BMAL2, DLGAP1, THOP1, RTN4RL1, USP27X, OTUB1, RTF1, ZNF324, KPNA2, DUSP4, PIP5K1C, NOC2L, PROK2, CUEDC2, NACC1, SLC60A1, ARF1, PDPK1, MLLT3, YARS1, LRRC4C, CHAF1A, PPP2R2B, UNC13B, BRPF3, SCO1, HMGCS1, HTT, DACH2, DNAJC5, PSD3, ADCY9, AMPD2, NUFIP1, CHRM1, SCG3, MAP1LC3A, PPP2R5C, NCOA5, BAP1, YPEL1, HCFC1, GPX4, BEX5, ETF1, KIF3B, MMD, SREBF1, IFNGR2, PDGFC, MYBBP1A, COPS9, JPT1, RPSA, TREML1, KLF16, NAB2, VPS13A, LONRF1, ATP2B1, SNRPD1, FRMPD4, FBXW5, NR3C2, HNRNPA0, LZTS1, PSMD2, HECTD4, MCMDC2, ADAMTS18, ZNF250, PPP2R2C, ZNF180, CDH10, PHEX, RETREG2, ZPR1, UST, SH3GL2, AP1S1, CSRNP3, SHCBP1, KHK, PIP4K2C, ASPHD2, SLBP, ELFN2, LRRC40, USF1, RNF157, NEUROD2, ZNF184, GABRG3, SOCS7, HS3ST2, ZNF101, PSMD9, APC, SIL1, ZNF554, IQCJ, CX3CL1, DIPK1B, KCNIP3, NKRF, RGS3, ATP5ME, SEZ6L2, HYLS1, OTUD5, ZNF48, CCT6A, BDH1, APMAP, MAPK9, ATP9A, ANKRD11, TCF7L2, SEPTIN5, SH3GL1, SLC4A10, ADAM11, ENSA, BRD4, DCP2, NEFL, LIG4, RANBP2, TPRG1L, RASGRP4, PBDC1, SNTG1, DAB1, MAP7D2, IGHMBP2, ELOVL4, SIN3B, STMN3, STXBP5, RPP40, SCAND3, PFN2, LSM4, TNPO2, POU6F1, CAMK4, SNUPN, PLEKHM2, C1QL3, PPP1R13B, CDH11, KCNK4, CTXN1, SLC35F3, COL24A1, PWWP3B, CNNM1, MCAT, ADCY2, ASNS, ATE1, GRIA2, PPFIA3, PRXL2B, FKBP11, PNCK, CDK5R1, PAK3, ERI3, CHD3, GPI, DLG3, CMTM4, DNPEP, MAP6, EIF4E, GRB14, ATXN10, ZFP62, MRPL47, KCNS3, KIF1A, EPCAM, GDAP1L1, FOSL2, TRUB1, USP12, WDR7, AKAP5, CRACDL, INPP4A, PVR, RFTN1, AGAP3, TSPYL1, SH3RF3, SEMA6B, TCEAL2, ADGRL1, SH3RF1, HDHD5, KCNT1, LMO7, IFT22, AGAP2, EMG1, SLC5A3, FILIP1, SIRAL1, CLSTN1, SNIP1, DNTTIP2, DBN1, SMG7, ADGRE1, STK17A, MTHFR, FPR1, UBP1, CEMIP2, PRKCZ, GNB2, NOP2, CDK2, ST3GAL1, KCNF1, CACNB1, NAV3, ZNF428, VPS50, RRN3, HIVEP2, CADPS2, MVD, MED29, PI4KA, GNB5, CTPS1, SLC25A22, EPHB2, GPR82, MSX2, RNASE2, CBX3, OR52A1, TAC1, PREP, BCAS4, KIAA1671, ANKRD6, EBNA1BP2, TRIM39, SNU13, SYT3, CDKN2D, EXOC3, WDFY4, MAP3K10, SYN2, GHR, DYNC1I1, LRP1B, CIAO3, HS6ST3, LCTL, PODXL2, RAPGEF5, TRPC1, AACS, CRELD1, OPA1, ADD2, POU5F2, FAM81A, GID4, BLOC1S6, MAPRE3, TSGA13, SCN3A, RNF24, BID, CYB5B, KIFC2, FAM43A, AFG3L2, UBE3A, TMEM132E, PLEKHO1, CSNK1G2, LSM14B, ACOT7, PFDN2, ITPKA, MYT1L, CALN1, CPT1C, DLG4, MARK4, IARS2, GET4, RASAL2, PCDH17, SLU7, ZRANB1, MAPK10, WFDC3, CRNKL1, POU1F1, KALRN, AKIRIN2, ABHD6, CTR9, NAPB, NDST3, BRSK1, SMAP2, CCDC160, SLC25A51, POLDIP2, SEMA4G, EFR3B, ARPC1A, VPS4A, HHLA1, PPP6R1, KDM1A, ASTN1, NCAPG2, BAIAP2, WRAP73, LYRM9, SEZ6, RNF123, MAP1A, NELL1, RPS6KL1, NETO1, ARMCX3, UHMK1, RAN, NR4A2, KIF5A, CLVS2, TMEM243, SPTAN1, RALB, SNRK, SHANK1, FBXW7, C8orf33, MRPS23, TRIM36, SAMD12, CD2BP2, CSMD1, KLK14, LRRN3, DMXL2, GUCY1A2, MRPL3, SYT12, FRMPD3, CTNNBIP1, WDHD1, GRIN2A, RGR, DHRS11, KHDRBS3, ETV5, HOMER2, SATB2, CLBA1, TAOK2, CACNA1H, KLHL42, MATCAP2, CLSTN2, KCNJ3, PDE2A, RNF150, CFAP74, UNKL, NRXN1, AHSA1, TRAP1, CAP2, TEX2, ARHGEF3, KLHL29, FBXO31, SELENOI, CEP250, PEX26, PCDH19, MED10, DGKE, RAP2B, JPH3, FOCAD, TAFA4, PIP5K1B, CAB39, PDRG1, SIPA1L1, PITPNB, KL, C1orf216, RPS6KC1, NRSN2, SCG5, NOCT, RAB11FIP3, AVL9, LINGO3, NALF1, HSPA8, NEURL1, LRIT3, UNC5A, NDFIP1, PSMA5, UNC79, KLC2, PRKAG2, ZDBF2, LINGO1, SLC12A5, KIAA0319, NAGPA, CHMP1B, MARCHF4, LMTK2, FAM171A2, SBK1, ATG5, MARCHF3, RPL6, SLIT2, RERE, FAR2, UGP2, MRPL1, ZNF154, CD8A, INTS1, DDOST, BRD3OS, CCND2, CPNE8, KLHDC3, ARMC9, NR1H3, LDB2, TRAF3, MGAT4B, GPD1L, EFHD2, ING2, FAM151B, SLITRK5, POLN, BEX1, OTUD1
